Paper: PMC8086088
Gene lists read by software from the paper's tables and supplementary files (Rummagene). Names were converted to human gene symbols, whatever the organism studied; row order is not kept.

Column: 12967_2021_2846_MOESM1_ESM.xls-Geneappend3-Symbol
Caption: Additional file 1: The immune related gene list obtained from the ImmPort database
Genes (1361): CD8A, PSMB8, LANCL1, CTF1, ELN, PCSK2, RXFP2, TNFRSF19, TGFB1, IL18R1, S100A9, PLXNA3, IFNA7, CRH, HLA-A, FOS, CCN2, HTR3B, TBK1, TNFRSF8, IL31RA, MC1R, PTHLH, GPER1, CD81, CCR3, PPY, IL18, CGA, AP3B1, SEMA4D, CXCL3, FCER1G, FURIN, PAEP, RAET1E, NOD2, AVPR1A, KLRC3, IL12RB1, IL20RA, CMTM4, IL6R, MCHR1, IL7, LCP2, ELANE, PNOC, LYN, GALR2, CR2, FLT1, PSMC5, PAK4, KLRD1, OAS1, IFNA6, APLN, ULBP3, TKFC, HLA-G, VGF, SPP1, LGR4, AZU1, SEMG2, UTS2B, SEMA6D, KIR3DL3, HMOX1, AMBN, RASGRP3, TNC, GDF6, FGF8, IFNA5, HSPA5, RETNLB, IL9, SFTPA1, HSPA4, PMP2, MX1, APLNR, RFX5, DEFB110, KIR2DL2, IFNA21, TMSB4Y, IL33, OSM, RXFP1, GH2, PIK3CA, CD209, IKBKG, TNFRSF1A, SLPI, APOBEC3A, ZYX, NPFF, SBDS, SHC1, MANF, KIR2DL5A, ALB, CHIT1, BMP1, TNFSF12, PPP3CA, SPAG11B, BMP15, ICAM2, ITK, AVPR2, TRIM5, NOX5, FIGNL2, MASP1, TAFA5, MLNR, CXCL14, PTGER1, GZMB, TNFRSF13B, INSL4, HDGFL3, ZAP70, CRIM1, TRAF3, FGF22, NFAT5, LMBR1, TGFA, PIK3R3, PSMC6, HLA-DMB, NR2F2, INHBC, NMB, CD1D, LRP1, CMTM5, CXCL13, HLA-DRB3, PF4V1, KIR2DL1, PI15, ZC3HAV1L, OBP2A, HTR3A, PDGFRL, CHGB, AQP9, RORC, CHGA, NRTN, ORM2, MARCO, CMTM2, INS-IGF2, IL1RAP, JAG1, PTH2, GPI, ERAP2, GDF9, LTBP4, DEFB114, SEMA3F, IL21, CCL5, PIK3R1, SEMA4G, DLL4, LBP, PPIA, IGK, CSF2RB, NR1H2, CDC42, S100A2, LRSAM1, SH2D1B, S100A13, DEFB103A, IFNL3, CCL18, CALCB, CRHR1, IL1R2, CGB5, MICA, TANK, FGA, IGH, SEMA5A, SAA2, PDGFRA, ACO1, IFNB1, ACTA1, CLCF1, GDF1, RARA, GLP1R, KLKB1, ADM2, TXK, PGLYRP1, NR1D1, LCNL1, SDC1, IL21R, ARRB1, MBL2, CASP3, HTN1, IFNW1, LTBP2, LACRT, DCD, DEFB104B, TNFRSF17, IL36A, MMP12, TG, FAM3D, LOC102724971, CD70, CCL14, HJV, C8G, PIK3CB, PAK2, PLAUR, GRP, KRAS, BMP3, IL17RC, LCN12, RBP5, HSPA1B, IL24, PGRMC2, ADRB2, SDC4, TPM2, FGF1, NRAS, CETP, GCGR, AKT2, IL36G, HMGB1, MAP3K8, CYLD, PLA2G2A, PDF, PRDX1, TNF, TMPRSS6, AZGP1, PTX3, SFTPA2, ADIPOR2, ESR2, INHA, CCL17, PDGFD, S100A7, GHR, TNFRSF13C, ACKR3, PRDX2, MPO, FGFR2, IL23A, CSF2RA, IL22RA2, GBP2, CLEC11A, CRP, COLEC12, SERPINA3, PTGS2, HLA-DPA1, CCR10, UMODL1, HLA-B, LEPR, IL17B, PLXNB3, SPAG11A, CSH1, SORT1, PGLYRP3, HCST, PROK1, CSF1R, ECD, TNFRSF11A, CMA1, TNFRSF4, MAVS, LEP, HLA-DRB4, AIMP1, IL12A, VEGFC, CCR4, CXCR4, SOS1, OASL, TNFRSF21, CCL21, APOBEC3F, FPR1, PIK3R5, ENG, NR2E1, CTSE, GCG, DEFB4B, CCL2, CD19, PPARD, HTR3C, IL17D, ABCC4, TAFA4, LEAP2, CCL20, PPP3CB, C5, FGF13, NFATC2, IRF5, NRP1, BRD8, DEFA6, TNFSF15, DKK1, EREG, IL13RA2, S100A1, PSMD3, SOD1, IKBKE, CGB1, CCR9, CTSL, CCR1, KIR3DL1, IL18RAP, PGLYRP4, BPIFA2, PTPRC, PMCH, CACYBP, CD74, NRG2, TNFRSF10A, DEFB131A, NTS, ANGPT4, FGF6, CCL8, FGF14, IL2RA, FLT3LG, PTH1R, OGFR, FAM3B, SEMA4B, INPP5D, WNT5A, ILK, CALCR, RNASE7, SH3BP2, ROBO1, RBP2, DEFB108B, PLCG1, PSMD1, CGB2, CRLF2, JAK2, CMTM3, TFRC, PPBP, AGT, CRIPTO, ADCYAP1R1, KLRK1, KL, PLXND1, PTGDR, RBP7, SLC11A1, PDGFA, FABP4, JAG2, CD8B, ADA2, IFNGR2, CXCR3, FGF12, CDH1, PTAFR, LCN15, BMPR1B, TNFSF18, GNRH2, PTH, ESRRA, MDK, DEFB121, SLIT1, LTB4R, IFNLR1, GPR32, PTK2B, NFKBIB, ACVR1B, CXCR2, MX2, CXCL6, FABP3, MAPK1, F2RL1, TNFSF13B, DUOX2, UCN3, TYMP, KIR2DL4, ESR1, NCOR2, PRLHR, PRKCQ, HSPA1L, IL3RA, EGF, CXCL12, CXCL11, S100A8, BMP8B, BMP4, HLA-DOA, RSAD2, CD14, DMBT1, SEMA6C, BIRC5, IL36RN, NR2F1, S100A6, LALBA, IGF2, RIGI, ECPAS, AR, IL22, TEC, IL34, NOS1, TLR8, LTBP1, LCN6, IL1R1, S100A3, SERPIND1, PRKCB, PIK3CG, NCR2, CRABP2, CSK, SLC22A17, LCN8, CXCL10, RORB, CD86, HTN3, STAB2, CCL3L1, SEMA5B, CCL4L2, UBR1, SLC40A1, MTNR1B, CXCL2, C5AR1, DEFB106B, TGFBR2, IL36B, ANGPTL1, CXCL1, PGLYRP2, HSP90AB1, NGF, CXCL5, BMP8A, UNC93B1, IL16, ANGPTL3, IGF1, HNF4A, SLC29A3, GDF15, NMBR, KITLG, BTC, NRP2, CD40LG, DAXX, SCTR, BMP7, VIM, INSL6, PDIA2, VEGFB, DEFA5, EGFR, BPIFB2, MLN, PSMD14, GRN, NPY, LGR5, INSL3, CMTM1, EED, CGB7, OSGIN1, EIF2AK2, IL20RB, TSHB, IL36R, BCL3, ANOS1, ERAP1, GMFG, IFNE, DEFB103B, TNFSF10, KDR, CD247, NFYC, GSK3B, NPPB, TLR3, ISG20, FGF18, SPINK5, TFR2, GDF10, HBEGF, PAK6, DHX58, LGR6, NTF3, DEFB124, MIA, FCN2, ANGPTL6, NGFR, EDN3, NEO1, BMP5, ARTN, STAT1, IRF1, NFATC4, RAF1, LIMS1, MYDGF, ICOS, IFNGR1, BMP2, DEFA1, GRAP2, KIR2DS3, PGF, AGRP, HSPA2, PSMD4, EDN1, PTGFR, GFAP, PTPN6, MAPK8, MMP9, IRF7, INSL5, CTLA4, REG1A, IRF3, FGF17, TNFRSF18, IL10, S100A16, GH1, HDGF, CSH2, PSMC1, EDN2, UCN2, CKLF, PTGER2, PRLH, NR5A1, NR1H4, IL17RB, KLRC2, PSMD2, THRA, PLXNA1, SKIC2, CD3G, HCK, TUBB3, IL6, TNFRSF12A, TNFRSF10C, KNG1, DEFB1, SOS2, IFNA10, NTF4, IGF1R, KIR2DL3, TAC1, CCL15, IL27, SCG2, KIR3DL2, PDYN, LCK, CD28, CSF3, GRB2, PDGFC, BTK, ICAM1, JAK1, TRPC4AP, EBI3, LECT2, HGF, CCL4, BPHL, TLR1, TNFSF4, CREB1, IL4, RARG, MUC4, ANGPTL5, PSMD7, FABP9, BMP6, S100Z, CMTM8, PSMD13, CNTF, R3HDML, PPP4C, TAFA1, NRG4, SLIT2, GREM1, NPPA, IL17RA, CD72, MCHR2, CRABP1, ZC3HAV1, CGB8, NOS2, NCK1, SYK, NFKBIZ, TGFBR3, A2M, PRTN3, SCT, TNFRSF11B, NUDT6, RNASE2, BMPR2, RFXANK, CXCR5, IL2RB, PIK3R2, RNASEL, PPP3R2, PSMC4, IL12RB2, CDNF, DUOX1, HSPA6, FGF16, TAPBPL, CD3D, ADM, BACH2, CD40, LTB4R2, CCN1, GDF11, IFNA1, ITGAL, CD3E, PDK1, APOD, CSPG5, CMTM6, IL1B, CTSB, OLR1, CSF2, HDAC1, S100A14, CIITA, PLCG2, CRLF1, PF4, NFKB1, FABP6, AMH, TNFRSF9, CCL22, STAT3, PDGFB, PPARA, IFNL2, SEMA6B, WFDC2, KLRC4, AGER, VEGFD, AGTR2, FLT3, TINAGL1, IFI30, IL10RB, IDO1, ACVR1C, NFYB, FGR, SEMA3D, ULBP2, CXCL16, MC3R, S100A7A, NR0B2, MAP3K14, AMHR2, UCN, VIPR1, IL25, MIF, NAMPT, INHBE, GREM2, FABP5, PGC, AVPR1B, CCR5, LCN9, CD4, PLXNA4, AGTR1, PPP3CC, PAK5, IL13RA1, GNRHR, TEK, NCR3, BLNK, PLXNC1, NR2F6, DEFB125, CCL1, KIR2DS1, FGF4, TRIM27, FSHR, TNFAIP3, RETN, IFNA8, IL4R, NR4A1, PSMC2, IL15RA, FLT4, CD1E, FSHB, MAPK14, OPRM1, ISG20L2, SEMA4F, ACTG1, CYBB, CD1C, FAM3C, COLEC10, SCGB3A1, CD22, PLXNB2, DEFB128, SSTR5, ULBP1, S100A11, SOCS3, EDNRA, SECTM1, SHC4, CNTFR, BMPR1A, BPIFB6, CAT, GNAI1, SEMA3A, PGR, TNFSF9, ANGPTL2, TXLNA, NPPC, LPA, RXRG, TAP1, LHCGR, MAP2K2, TGFBR1, INS, TNFRSF25, SEMA3C, CLDN4, FGF5, AKT3, AMELX, VTN, CD320, VCAM1, CXCR6, MUC5AC, IL13, RFXAP, CCL28, PROCR, RAC3, CCL23, STING1, RXRA, CMKLR1, IL23R, LAT, PLAU, IRF9, CST4, GNLY, GHRH, PSMD11, HLA-DQB1, TNFSF13, IL20, DDX17, LMBR1L, NR1D2, CTSG, SDC3, HLA-F, DEFB134, ITGAV, IL7R, PSPN, PSMD5, CD48, PTGDR2, CXCL9, RAC1, CCL3L3, MC2R, CCR6, MAPK3, CSHL1, SLC10A2, KLRC1, NR1I3, IL5, FABP2, CXCL8, GALP, TAFA2, SST, CARD11, NCK2, PTPN11, CTSS, OBP2B, TGFB2, JUN, MTNR1A, IL17RD, TNFRSF10B, CRLF3, GLP2R, CCRL2, PAK1, FGF19, TAPBP, OGN, SP1, ARG2, AREG, HLA-C, PPP3R1, RAET1L, S100A10, DCK, SYTL1, POMC, CHP2, DES, CDK4, C3AR1, S1PR2, IL1A, IFITM1, CAMP, FGF21, CSF3R, HLA-DOB, VAV2, NLRX1, RELB, NRG3, VEGFA, S100A5, DEFB132, BMP10, ACVRL1, IL5RA, HLA-DQA2, PTGDS, S100A12, CCL19, ANGPTL4, SEMA4C, SEMG1, THPO, GIPR, PPARG, MAP2K1, EPGN, HLA-DRB5, PI3, FGF3, CCR7, KIR2DS5, OXT, DEFB104A, EPOR, FAS, SFTPD, IL2RG, CCR8, IFNA14, CX3CL1, GDF7, LTBR, ADIPOQ, CCL4L1, PLTP, PTH2R, XCR1, IL11, ITGB2, ADRB1, BPI, PLXNA2, TNFRSF1B, NDRG1, HSP90AA1, GDF5, GNRH1, LEFTY1, CD79B, TNFSF11, HRAS, APOM, PSMD8, SDC2, CD1A, GDNF, TLR7, BRAF, STC1, CD1B, LTBP3, NRG1, RLN1, CCL26, NPR1, IL11RA, NFATC1, SLURP1, PTGER3, CCL24, NR4A3, FYN, LGMN, CCL11, FGF10, MR1, NFKBIE, ACKR1, TACR1, IKBKB, CHUK, B2M, CRIPTO3, FGFR4, TMSB4X, NR3C1, KCNH2, MASP2, GHRL, TRIM22, SH2D1A, VAV1, NEDD4, PRKCG, DEFB129, NR1H3, ARAF, SEMA3E, AVP, MAPT, SOCS1, VDR, TYROBP, GKN1, HLA-DPB1, FGF23, RAC2, CXCL17, CSF1, QRFP, APOBEC3G, ADIPOR1, IFIH1, PRKCA, PLXNB1, GDF2, CYSLTR1, TPT1, DEFB119, RASGRP1, RABEP2, ADRM1, NR5A2, PCSK1, NR0B1, IFNAR1, NOX1, XCL1, CBLB, FCGR3B, TSHR, OPRK1, LIFR, IL9R, S100G, SEMA4A, DEFB107B, SAA1, FPR2, GHSR, CCL3, THBS1, ROBO2, INHBB, MALT1, WFIKKN1, IL19, GPHB5, CYSLTR2, ESRRG, LCN1, PSMD6, BPIFA3, CMTM7, ANGPT1, CSRP1, ROBO3, TRH, ACVR2A, PTK2, C5AR2, OSTN, IGL, RBP4, UBXN1, DEFB127, BPIFA1, C3, KIR2DS4, IL10RA, HLA-DQA1, RHOA, NOD1, NFYA, NR2E3, EPPIN, ANXA6, ESRRB, CER1, IL6ST, OPRL1, PROK2, HLA-E, SSTR2, IL32, FGF20, BPIFC, CRHR2, TNFRSF14, IL17C, TLR2, NENF, HLA-DRA, NR4A2, AHNAK, PSME1, SEMA3B, TGFB3, VIP, IL22RA1, IL27RA, IREB2, CLEC4M, TMSB10, DEFB118, EPO, AKT1, SHC3, GAL, DEFB115, DEFB106A, TCHHL1, IL2, CCL7, DEFB136, FGFR1, GALR3, TMSB15A, APOBEC3C, CANX, TOR2A, TNFRSF6B, RLN2, IGF2R, INSR, LILRB3, MC4R, PLAAT4, GAST, PSME3, IL31, DEFA3, TSLP, IL12B, RBP1, NR6A1, LTF, OSMR, HLA-DRB1, ISG15, LYZ, NOX3, RXFP3, DEFB123, PAK3, SEMA7A, INHBA, DEFB112, RARB, VAV3, NODAL, PRF1, MICB, IFNA4, PRL, TNFRSF10D, NCR1, STC2, DEFB116, REG3G, LOC105379528, CCL25, IL26, RAET1G, PTN, FGF7, RLN3, EDNRB, NPR3, SEMA6A, APOH, CCL16, UTS2, RXRB, DEFB105B, PML, IFNA16, BID, IAPP, CBL, PDGFRB, CORT, PSMC3, IFNK, CALR, TLR4, GHRHR, IFNL1, TIE1, PENK, TYK2, FABP7, GPR33, BECN1, FGF11, IFNG, IL38, GIP, SEMA3G, HSPA1A, FCGRT, HTR3D, OPRD1, LTB, FGFRL1, APOBEC3H, IFNA17, TMSB15B, TNFSF14, NR2C2, HSPA8, HFE, NR3C2, CELA1, DEFA4, NR1I2, ELAVL1, FABP12, RABEP1, IFNA2, S100P, IL37, LCN2, AEN, PROC, ORM1, CALCRL, CCL13, IL15, IL1RN, NFKBIA, BPIFB3, FASLG, RNASE3, DEFB107A, XCL2, HTR1A, TRHR, FGFR3, DEFB105A, MET, IL17RE, S100B, SHC2, BCL10, LHB, IL17F, ANGPTL7, IL3, LIF, CBLC, PYY, GUCA2A, CALCA, DEFB113, NOX4, MPL, TCF7L2, DEFB130A, TAP2, IFNA13, CCK, BPIFB1, MSTN, FCGR3A, CD244, FGF2, RELA, S1PR1, IL33R, BPIFB4, ESM1, PDIA3, GDF3, HAMP, THRB, VIPR2, HTR3E, DEFB126, HRG, LCN10, NDP, GPR17, F2R, SSTR1, PTGER4, PRLR, BDNF, FCGR2B, PSMD10, HNF4G, CD79A, PSME2, GMFB, LTA, LEFTY2, CX3CR1, GRK2, TK2, NR2C1, OXTR, FGF9, CCL27, TNFSF8, BST2, JUND, NFATC3, PDCD1, IFNAR2, ADAR, IL17A, GPHA2, PIK3CD, PLSCR1, HLA-DMA, ACVR2B, TAFA3, MSR1, SRC, RORA
